Paper: PMC7794586
Source: Rummagene, which extracts columns of genes from supplementary tables. Genes are given as human symbols even where the study used another organism, and not in the table's order.

Column: 41467_2020_20460_MOESM8_ESM.xlsx-TargetScan7_-_mir146a5p_targets-Up_In_rs2431697_KO
Caption: Prior to this study, miR-14**6**  Supplementary Data 6
Genes (22): PRTN3, ACY3, HSPG2, ALDOC, CSRNP1, CXCL8, ARMC5, LYZ, TSPOAP1, TRIB1, ISYNA1, NTRK3, ITGB7, MT1X, APOE, FOS, PPP1R15A, FOSB, CD84, ACP3, MASP1, APLP1

Column: 41467_2020_20460_MOESM8_ESM.xlsx-TargetScan7_-_mir146a5p_targets-Target_gene
Caption: Prior to this study, miR-14**6**  Supplementary Data 6
Genes (279): USP47, SLC66A2, NFATC2, MYO6, ZNF148, GMPS, SEMA3G, PTGFRN, PHOX2B, SETD9, PRKAA2, ZNRF3, GPBP1, CNTFR, KCTD15, XIAP, KMT2D, C17orf78, C17orf75, TAF9B, POLR3H, ERBB4, PRX, DYNLL2, USP44, PTPRA, SLC19A3, RCSD1, RUFY1, ZBTB26, CARD10, SACK1F, GPR75, MTDH, SLCO3A1, ZBTB2, NUMB, BAG1, GRSF1, NEMP1, STRBP, DNPEP, SPI1, SYT1, BRD4, UBE2W, GABPA, GRK5, SRRM4, USP3, WDR12, PDHB, ARMC8, TCF21, DNAJB14, SBSPON, ACYP2, MFHAS1, VAT1, CELF2, SLC10A3, GATD3, TLCD2, RARB, BTG2, IMPA2, CD80, EDNRB, VASN, NF2, RRAGD, PSMA4, SNX22, CCDC6, ZDHHC13, DLGAP2, SRSF12, MARK1, ZNRF2, SOX5, ATG7, GGA2, EHF, POU3F2, NOVA1, MED1, DDX49, LCP2, FMO2, KBTBD4, REL, DNAL1, ACER3, MAPT, CDS1, KIF24, SP8, FLOT2, GATA6, SAMD8, LTB, KIF26B, GRID1, TMEM33, BCORL1, SYT13, PPP1R11, MMP16, POLH, KCMF1, PIK3CB, MYLK3, MOSMO, CLCN6, PPP1R3B, FBXO28, KCND3, SPRY3, WWC2, STRN, CELF1, DUSP16, ARLN, TMEM200C, PER1, PGK1, PIP5K1B, TNIK, HIPK3, EIF5A2, PBX2, IRAK1, LRRC15, OSTN, STAU2, NPAS4, ZNF367, CASK, RPAP2, PDE7A, SMAD4, MAN1C1, WASF2, TANC2, UNC5D, DGKG, SCN3B, SLC2A3, DDHD1, TBC1D20, MIMS1, BEND4, SMARCA5, TASOR, EIF4G2, LSM11, RIPOR2, AMN, NAIF1, MARCHF6, FZD1, PDF, ESYT2, RPA3, SEC23IP, STK40, STC1, ARMH3, APPL1, TMEM120B, RIMS2, AFAP1L2, CELF3, FRYL, CDC14A, FBXW2, GALNT10, RCAN1, CALHM5, RUNX1T1, ZSCAN29, RABGAP1, HSPA4L, SH3GL2, HAPSTR1, PTCD1, LAYN, DNAJC14, XKR4, RPS15, AAK1, FAM169A, SLC39A1, DENND2B, CCNJ, LIN28A, ROBO1, PRELID2, GOSR1, IGSF1, ERI2, UBA6, SLITRK3, LRP2, SRRD, GLYATL3, IGF2R, CD3D, IKZF3, ZNF532, COG8, PM20D2, IST1, GDNF, ATP5MF-PTCD1, PDZD8, TMEM216, NUCKS1, PNKP, JAZF1, LCOR, SMTNL2, TDRKH, BNC1, TTL, MYO5A, RFX7, ERLEC1, ACKR2, KCNK10, SLC2A14, SCN1A, NUDT17, KDM2B, GNL1, LFNG, HIC2, DCAF12, PRCP, RNF4, CDON, ADAM19, VPS52, HEYL, SIAH2, KPNA6, MYT1, RFTN2, CAMSAP1, CRNKL1, STXBP6, ZFYVE1, BMPR1A, SORT1, ZNF652, NRAS, ZBTB8B, CRB3, TRAF6, TLCD5, SGIP1, VTI1B, QKI, NSD1, KLF7, ZNF37A, GINM1, RNASEL, ZNF512B, WASF3, RNF32, TM9SF2, HNRNPD, ABL2, ZC3H6, LRRC8B, CDKN2AIP, NRP2, MYBL1

Column: 41467_2020_20460_MOESM8_ESM.xlsx-mirTarBase-_mir146a5p_targets-Target
Caption: Prior to this study, miR-14**6**  Supplementary Data 6
Genes (42): IRAK1, FADD, TLR2, FAS, SIKE1, CD40LG, STAT1, CNOT6L, TLR4, NOTCH2, IRAK2, CXCL8, CCNA2, TRAF6, RAC1, UHRF1, COPS8, EGFR, PTGES2, ERBB4, MTA2, RNF11, CCL5, PRKCE, SMAD4, LAMC2, SLPI, ELAVL1, CPM, PA2G4, WASF2, BRCA1, CXCL12, FAF1, BRCA2, PTGS2, CARD10, L1CAM, CXCR4, ROCK1, SMN1, CFH

Column: 41467_2020_20460_MOESM8_ESM.xlsx-miRDB-_mir146a5p_targets-Gene_Symbol
Caption: Prior to this study, miR-14**6**  Supplementary Data 6
Genes (483): IYD, LRRC15, GCFC2, DPY19L2, TMEM209, WNT3, SIN3A, IRAK1, RIMS2, CD276, STIL, NOS1, TSLIG3B, CTAGE9, COL9A1, ZBTB22, SRSF6, CRACD, CNOT6, SUCLG2, TMEM120B, FNBP4, SLC1A5, ZNRF2, MS4A1, PRMT3, FAF2, CXXC4, RPL27A, CD96, RBM11, KIF13B, SRSF10, OR9Q1, ADAM19, LPIN2, CCDC50, ONECUT2, IQGAP1, REEP5, FBXL17, CMTM6, PHTF2, MTAP, ZNF662, MBNL3, ZFP3, SH3YL1, NFAT5, CLN5, TMX4, SRGAP2B, MYT1, MTR, NOX4, TRIM5, GRID1, MED1, KRTAP13-1, MED20, KRTAP1-5, CDKN2AIP, SCN3B, SNX21, SLC38A2, SPRTN, EIF4G2, TET2, FUT9, CTAGE8, ZNF90, CCDC89, IGFBP5, ZNF365, ROBO1, PHKB, NSD1, RAC1, CTAGE4, UMPS, B3GNT5, USP37, SET, GPM6B, CIAO2A, TOR1A, RUNX1T1, ZNF626, TIMM17B, RGPD1, ZNF275, ATP10B, SIPA1L1, VASN, ST7L, SGIP1, SIAH2, CXADR, KLF7, UPP2, RAB29, FOXR2, TCF24, TIMELESS, LRP2, RBL1, CEP170B, BHLHE41, MORC1, TBX18, C3orf38, ACKR2, WDR47, CHST15, CAPN14, HIPK3, MLLT1, KIF24, PRAMEF2, WWC2, EMC1, ZNF493, ARMC8, PLSCR4, DNAJC12, FBXL22, TNRC6A, ZNF138, DGKK, CCDC170, CLIC5, MINDY2, ZNF813, SLC4A8, CACNA2D1, PMAIP1, SS18, YWHAB, EHMT2, DIS3L, ZC3H12B, BIVM, MMP16, SRSF12, C9orf72, CCR9, ZNF449, ESYT2, ZNF652, KCNMA1, ATP5MC2, IGSF1, MOCS2, HIPK1, ITCH, KCTD3, PRKCE, WDFY4, PSMB11, ERLEC1, NFASC, FAXDC2, SLC38A1, COLEC10, RFX7, PPM1K, RGS5, ARL17A, AUTS2, TRMT1L, BMPR1A, SAMD8, DOK5, ZNF257, C7orf57, SIX4, BCL11A, RNF26, TSPAN11, IFIT3, USP47, GPX6, LFNG, CCN4, TRMT6, SORT1, PGK2, ZNF506, TLN2, C17orf78, TOX, PRX, ZNF540, ALX4, PKN2, ZFYVE1, KRT6B, AVL9, MYO1B, DDHD1, ZNF117, CRK, COPS8, TMEM216, XKR4, THAP5, POFUT2, SYT9, TRAF6, ZNF436, CNTF, ARL8A, CNIH4, FAABTP, DTNA, RARB, CPLX4, CAMTA1, CDC37L1, HAPLN4, GRIA3, CUL5, FAM171A1, NEMP1, SLC12A6, RBPMS2, DTWD2, SLC25A21, HAPSTR1, MAP3K8, ERICH1, ZNF512B, APPL1, RNF4, LRRTM2, AMPH, RACGAP1, ARFGAP3, APOL6, TBC1D20, RUNDC3B, TRIM66, NUP58, PHOX2B, PRR9, LCOR, BTG2, SYNPO2, ZNF676, IER5L, MTRES1, MCMBP, DCAF7, PGM2L1, FBXO3, KLHL4, RPF1, FRY, FAM120AOS, TAF9B, ITPRID2, SLC6A15, SRP72, MPPE1, ELAVL1, LEPROT, ROR1, NSL1, KIR2DL4, ZNF136, NPTN, PSMF1, GATAD1, FYRD1, NUMB, TMX1, WAS, JAZF1, ZNF398, USP32, FAM110B, DCAF17, SYT1, OPRM1, GIMAP6, ENTPD1, PAICS, STRBP, IGFL1, PRKAA2, SLC1A1, USP3, PCSK5, ZNF605, ZNF737, PABIR3, ZDHHC13, TBC1D2, NOVA1, CALHM5, PTPRA, TMEM185B, GYG2, TXNDC8, PDGFRA, CFH, RABGAP1, HMBOX1, MCTP2, ZNF354B, PTGS2, SPCS1, HDAC8, VPS54, CFLAR, CCDC42, LANCL1, LRRC27, FBXW2, BRK1, TCF20, PTPN1, PHF20L1, RHOBTB3, MR1, INO80D, MYO1H, CD80, PTAR1, FZD1, ZNF195, ERBB4, SLC2A3, KDM2B, SEC23IP, MYBL1, AAK1, RHOXF2B, TRAK1, SLITRK4, ZNF555, TRIT1, PCYOX1, IQCH, ABITRAM, YAP1, SLC66A3, PIP5K1B, ARPIN, MOB1B, TSPYL1, CARD10, SLC16A14, ZNF532, GABRA1, LPP, HNRNPD, TDRKH, INPPL1, MRPS14, INTS2, PTGFRN, DAAM2, PRAMEF1, FBXO4, NUCKS1, FANCM, BCORL1, NEB, CCK, ENDOD1, ARFGEF3, SHCBP1, EOLA1, PSMC6, MARVELD3, ZNF841, ZNRF3, PI15, ADARB1, OPALIN, CYP27B1, CCL5, CREBL2, PSMD3, NPAP1, ZNF649, P2RY1, ZBTB2, FAM216B, MRS2, PRCP, TRIM2, PUM1, EPB41L4A, GJC1, TFDP2, DCAF12, KLHL11, CUL4B, PRC1, NUDT5, TRIM38, ZFAND5, PCSK6, PPP1R11, TMEM132D, ZNF229, GATD3, USP6, BZW1, FBXO28, RHOXF2, GOSR1, HOOK3, FMNL3, ZNF550, GDNF, ZDHHC7, CLDN11, RAB8B, PRAMEF14, TFCP2L1, PPP2R5C, ARL10, CEMIP, C8orf88, ZNF486, DCDC1, FLOT2, RAB31, PEX19, TARP, ZNF367, GALNT10, TMEM237, TMT1A, CASP7, ANKLE2, PRKAR2A, GART, SEMA3G, TRIM36, JAG1, CDS1, BLZF1, ZNF441, SLC9A6, FLNA, PARP9, PPIL6, SHISAL1, RPA3, RALGPS2, POLR3A, CCDC6, PAQR5, CHML, ARMH3, SLC10A3, ZDHHC17, FZD3, ABL2, MIMS1, UPK1B, PNPO, SRD5A2, BCAP29, DCTN5, TRIP12, ZNF253, RASGRP1, LRCH1, KCNJ16, EEPD1, CPM, YES1, SV2C, MPHOSPH6, LRRC8B, GDAP1L1, PRAMEF13, PPBP

Column: 41467_2020_20460_MOESM5_ESM.xlsx-DEG-Supplementary_Data_3_Differential_gene_expression_between_WT_group_and_KO_group
Caption: To directly assess the role of the rs24**3**  Supplementary Data 3
Genes (39): ACY3, BIRC3, APOE, C3, MMP9, MYO3B, IL4I1, ITGB7, ADAMDEC1, TRIB1, PRTN3, CD84, APLP1, TNFAIP3, ARMC5, CXCL8, GBP5, HSPG2, ISYNA1, CHRNA6, PPP1R15A, ACP3, TAS2R4, ALDOC, MISFA, LYZ, FOSB, MT1X, TSPOAP1, PYHIN1, BAG6, FOS, NTRK3, KLHL30, SLC16A9, CXCL10, CSRNP1, KCTD12, MASP2
